Source: Rummagene, which extracts columns of genes from supplementary tables. Genes are given as human symbols even where the study used another organism, and not in the table's order.

Genes (5): CFH C3 DXO CFHR4 SLC44A4
Column: v1.xml-Table_3-Gene

Paper: PMC6082405
